Gene lists read by software from the paper's tables and supplementary files (Rummagene). Names were converted to human gene symbols, whatever the organism studied; row order is not kept.

Genes (6): CLIC1, GPANK1, PRB3, MSH5, BAG6, C6orf47
Column: sensors-16-00590.nxml--Group
Caption: Figure 4 shows the seven clusters found using our UMED for Lw = 128. **Table 4**  Number of intervals per group using the UMED with Lw = 128 samplesG1G2G3G4G5G6G7

Paper: PMC4851103
